Gene lists read by software from the paper's tables and supplementary files (Rummagene). Names were converted to human gene symbols, whatever the organism studied; row order is not kept.

Genes (5): BRCA2, BRCA1, RAD51C, RAD51D, FANCA
Column: 41598_2020_79694_MOESM4_ESM.docx-0-Gene
Caption: BRCA1 and 1 BRCA2 mutations which belong to SNV, the others are truncation (Table **S2**)  Supplementary Information

Genes (13): FAM135B, MYC, PRKCI, LRP2, TP53, NOTCH3, NF1, OBSCN, PIK3R2, MED12, TERT, CCNE1, LRP1B
Column: 41598_2020_79694_MOESM7_ESM.docx-0-Gene
Caption: Supplementary Information

Genes (314): ATP1A2, UBQLN2, RSPO2, SMAD3, UROC1, NOTCH1, EPHA5, CCND1, PKN1, ASXL1, FLI1, RICTOR, TFEB, RASGRP3, SLIT2, MAP3K1, CNGA4, FGFR2, MC2R, USH2A, ETV5, PIK3CD, LRP2, SPTA1, ATR, MAGI2, TYK2, ARFRP1, RB1, DNMT3B, TET3, PTEN, PDK1, CACNA1C, CDKN2B, CFTR, LOX, MBD2, CDK12, NRG1, TP63, AMER1, PIK3CB, EZH2, BRCA2, PPP2R2A, GRIN2A, FGF3, FAT1, ZNF217, PPP6R1, POU1F1, ZNF714, FGFR3, MAPK1, DHX35, FGR, TET1, MEF2B, RECQL4, DDR1, ERBB2, OIT3, TSPAN1, AURKA, TSC22D2, BRCA1, WT1, GATA4, KDM5B, EPHA3, ARHGEF17, KIT, KEL, FLT4, MECOM, NSD1, MAGEB6, STK24, LRP1, TGFBR1, CCNE1, APC, FGF14, TRIO, TFAP4, PAX5, RELA, KDM6A, BCL2L11, CREB3L1, KDR, CHD4, ERBB4, SRGAP3, SOX7, MYH11, NID2, FGFR4, TAF1, CREBBP, LRP1B, FGF19, KMT2C, MED12, FGF6, DICER1, BCHE, EGFR, VLDLR, SRMS, PAGE2, TERT, BIRC5, PLCD4, EMSY, MAP4K5, NRG3, CIC, EP300, RBM10, CPS1, RINL, BRAF, ACVR2A, WEE2, CDC20B, NCOA2, ARID1A, NSD2, PRKDC, VWF, PRKN, EPHB4, EPHA2, GNAS, ITK, MDM4, CCDC88A, RET, KLHL6, CTNNB1, SMARCB1, CRKL, ZNF703, TSC2, SLC15A2, MAP3K13, PRKAR1A, RHBDF2, CCND2, PRDM1, BCL6, PARP4, RASGRF1, KAT6A, PAK1, LAMA3, FGF4, RORB, PIK3R2, SLC25A41, FAT3, MAP2K2, FGF18, BCOR, RPS24, IDH2, GATA3, SLC6A8, KDM5A, ANKRD36, NPY1R, FUS, FAM135B, ARAF, OR9G4, PTK6, CRLF2, PPP2R1A, GLI3, CDK8, STAG2, SMAD4, RAD51D, SETD2, IL7R, SDHA, VWCE, REL, TNFSF13B, RUNX1, FGF5, FAS, CDKN1B, AKT1, CARD11, SLC26A7, ETV6, MAP2K4, RAB4B, PRKCI, CKM, MST1R, CSMD3, MCF2L, C19orf12, GLI2, SMARCA4, CD70, PRKACA, PIK3C2G, DNMT1, RXRA, IKBKE, NAA20, POLB, OBSCN, NDST2, CLCN5, CCND3, PRPS1, CYP2D6, GAL3ST2, LYN, DHX37, WDFY4, IGF1R, GATA6, EED, LZTR1, VEGFA, PTCH1, RPGRIP1L, APEX1, FAM120B, MYC, TP53, FGFR1, EZR, PIK3R1, NF1, TCF7L2, UNC13C, RAD21, TIPARP, PIK3C2B, PIK3CA, RIT1, SLC35B3, ETV1, BCL2L1, TNRC18, ARID1B, KMT2A, ATM, CREB3L2, MLH1, ECT2, PARP2, FANCC, MCM6, RPTOR, ERCC5, KRAS, ARHGAP6, OR4K17, CDKN2A, HCK, PML, KMT2D, JAK3, PTK2, FGF23, RAD51, TEK, SRC, CSK, BMX, CUL4A, ATRX, IRF4, NOTCH3, FSHR, SYT14, NFKBIA, MUC16, HSP90AA1, FGF12, ABCB1, POLE, PLCG2, APLNR, QKI, ZIK1, ADGRA2, BCR, ZDHHC8, STK11, BTK, RAD52, COL1A1, AGRN, MET, RAD54L, CACNA1A, TMED2, NCKIPSD, BRD4, BIRC3, SLC6A19, HDAC1, NTRK3, TNK2
Column: 41598_2020_79694_MOESM3_ESM.docx-0-Genes
Caption: 285 (47.90%) SNV/ShortIndels, 263 (44.20%) CNVs, 31 (5.21%) fusions, and 16 (2.69%) LongIndels (Table **S1**)  Supplementary Information

Genes (113): RAB4B, OR4K17, RASGRP3, CNGA4, NDST2, NAA20, NCKIPSD, ITK, JAK3, TNRC18, SOX7, RPGRIP1L, SLC6A19, TSC22D2, PML, SLC26A7, STK11, FGF3, UROC1, LOX, SRGAP3, AMER1, AURKA, TFAP4, RASGRF1, QKI, WDFY4, ZNF714, OR9G4, ARAF, SLC35B3, BCHE, PPP6R1, PRKAR1A, PRPS1, RORB, PLCD4, GAL3ST2, POU1F1, NID2, TP53, USH2A, MC2R, LAMA3, MBD2, EED, FAM135B, ZIK1, CD70, DNMT1, NOTCH3, APLNR, ATP1A2, TYK2, UBQLN2, PIK3R2, TERT, PAGE2, LRP1B, MCM6, PRKN, CDC20B, CKM, ANKRD36, KEL, ZDHHC8, RPS24, CACNA1C, MYC, RECQL4, ZNF217, FAM120B, FGFR2, RINL, VWF, MAGEB6, C19orf12, SYT14, AGRN, REL, RAD21, UNC13C, SRMS, CPS1, IRF4, OIT3, SLC25A41, CCND1, VLDLR, PAK1, TMED2, VWCE, FGF19, GRIN2A, RSPO2, CARD11, TNK2, PTK2, SLC15A2, NPY1R, CSK, SLC6A8, CCDC88A, PTCH1, CSMD3, CACNA1A, DHX35, FGF4, BRCA1, FSHR, DHX37, GATA4, CLCN5
Column: 41598_2020_79694_MOESM8_ESM.docx-0-Mutated_Genes
Caption: BRCA1 and the other 110 mutated genes were detected only once (Fig. 4, Table **S6**)  Supplementary Information

Genes (14): PTEN, NOTCH1, NOTCH3, PRKCI, PTK2, NF1, LRP1B, KRAS, MYC, TP53, EZH2, TERT, BRCA1, FAM135B
Column: 41598_2020_79694_MOESM6_ESM.docx-0-Genes
Caption: in well/moderately differentiated tumors, the differences were not significant according to statistical analysis (Table **S4**)  Supplementary Information

Genes (316): EPHA3, ETV6, CDK8, MC2R, IGF1R, MEF2B, PAGE2, CCND2, NF1, MAPK1, TSC22D2, TERT, WEE2, MAP3K1, TFEB, BRCA1, PRKAR1A, CDKN2B, CTNNB1, PTK6, OR4K17, FGF14, FAM120B, FGFR3, SMARCB1, BTK, RSPO2, TEK, CCND3, UBQLN2, MET, ITK, SMAD3, CRLF2, FGF19, MYH11, FGF12, MAP4K5, ACVR2A, CSK, MECOM, IRF4, SPTA1, ERBB2, SETD2, TNRC18, RICTOR, KDR, STAG2, VLDLR, MCM6, FANCC, ARHGAP6, CHD4, BCOR, AMER1, CKM, KAT6A, PTK2, GLI2, CREBBP, TGFBR1, ZIK1, NRG3, FGFR2, GRIN2A, FUS, RASGRP3, KMT2A, ZNF714, PLCG2, SLIT2, MED12, ECT2, SLC25A41, PPP2R1A, EGFR, CNGA4, IL7R, ABCB1, EPHB4, UNC13C, PARP2, TIPARP, MLH1, ATR, HDAC1, CARD11, ARAF, PLCD4, PARP4, CACNA1C, OR9G4, PIK3C2G, APLNR, EPHA5, RORB, PIK3CA, FGFR4, DHX35, SYT14, RB1, FGF5, RPGRIP1L, TET1, MYC, ZNF217, MCF2L, TP53, CSMD3, RASGRF1, WDFY4, CPS1, APEX1, RUNX1, GLI3, BMX, POLB, GNAS, ATM, SLC26A7, NID2, FAM135B, FGF6, NTRK3, TFAP4, HSP90AA1, CYP2D6, ANKRD36, ARHGEF17, FGF23, PPP2R2A, FGR, VWF, ATP1A2, AGRN, KLHL6, EZH2, SLC6A19, GATA6, BIRC5, APC, CDC20B, CDK12, MAGEB6, RAD51D, GATA4, PRPS1, TSC2, NSD1, SRC, EZR, KMT2C, CDKN2A, CDKN1B, REL, DHX37, PIK3R2, IKBKE, RPTOR, TYK2, EP300, EPHA2, MBD2, POLE, RINL, PPP6R1, BCR, MUC16, RHBDF2, PKN1, CLCN5, PRKDC, AKT1, NCKIPSD, ADGRA2, PIK3CD, NAA20, GAL3ST2, MAGI2, RAD54L, PIK3R1, NRG1, FSHR, FGFR1, RET, BRCA2, CRKL, RAD51C, ETV1, KDM5B, STK11, KDM5A, RAD21, PRDM1, ERCC5, CCNE1, PRKCI, PRKN, TCF7L2, BIRC3, SRGAP3, SOX7, OIT3, MAP2K4, ASXL1, FLT4, NSD2, DICER1, KIT, LYN, CUL4A, JAK3, VWCE, USH2A, MAP2K2, LRP1, PAX5, ARFRP1, PTCH1, UROC1, TP63, COL1A1, LRP2, FGF3, PIK3C2B, CREB3L1, RPS24, KDM6A, BCHE, CCDC88A, PDK1, TMED2, PAK1, SLC35B3, SLC15A2, ZDHHC8, NDST2, TAF1, CIC, BRAF, RELA, NOTCH3, POU1F1, ZNF703, SMARCA4, KRAS, ARID1A, LRP1B, BCL6, AURKA, SLC6A8, FAT1, BCL2L11, QKI, NCOA2, TNK2, DDR1, TNFSF13B, SMAD4, OBSCN, SRMS, ARID1B, NOTCH1, FGF18, PIK3CB, LOX, PTEN, FGF4, MAP3K13, PRKACA, RAD51, ERBB4, TET3, CD70, IDH2, MDM4, RIT1, CACNA1A, TRIO, FAT3, ATRX, DNMT3B, FANCA, DNMT1, RXRA, RAD52, VEGFA, CREB3L2, KEL, NPY1R, ETV5, EMSY, TSPAN1, MST1R, NFKBIA, EED, HCK, RECQL4, CFTR, LAMA3, RAB4B, C19orf12, BCL2L1, CCND1, BRD4, GATA3, FAS, KMT2D, STK24, FLI1, LZTR1, RBM10, SDHA, PML, WT1
Column: 41598_2020_79694_MOESM2_ESM.xlsx-Sheet1-GENE
Caption: exome sequencing (WES). The mean depth of Yuansu450 gene panel was 800 × (range: 3**2**)  Supplementary Information

Genes (20): KRAS, FGFR3, PRKCI, TSC2, MYC, KMT2A, GNAS, FGF12, TERT, ARID1A, TP53, FLI1, FGFR2, NSD2, TNK2, AURKA, FAM135B, PIK3CA, PTK2, SRMS
Column: 41598_2020_79694_MOESM5_ESM.docx-0-33-49
Caption: and the most commonly mutated genes included TP53, LRP1B, CCNE1, LRP2, and NOTCH1 (Table **S3**)  Supplementary Information

Genes (11): NF1, NOTCH3, FGFR1, SDHA, TERT, EZH2, PRKCI, BRCA1, VEGFA, TP53, MYC
Column: 41598_2020_79694_MOESM5_ESM.docx-0-50-59
Caption: and the most commonly mutated genes included TP53, LRP1B, CCNE1, LRP2, and NOTCH1 (Table **S3**)  Supplementary Information

Genes (5): CCNE1, TP53, NOTCH1, LRP2, LRP1B
Column: 41598_2020_79694_MOESM5_ESM.docx-0-60-84
Caption: and the most commonly mutated genes included TP53, LRP1B, CCNE1, LRP2, and NOTCH1 (Table **S3**)  Supplementary Information

Genes (13): NOTCH1, PTK2, FGF12, NTRK3, SDHA, FAM135B, EZH2, PRKCI, LRP2, TP53, BRCA1, TERT, VEGFA
Column: 41598_2020_Article_79694.nxml--Genes
Caption: metastatic lesions. The most commonly mutated genes in 49 primary lesions were TP53, NF1, LRP**2**  Correlation analysis between mutated genes and the origin of tumor samplesNumber of mutationsTP53LRP2NTRK3TERTPRKCIEZH2FAM135BFGF12NOTCH1PTK2SDHAVEGFABRCA1

Paper: PMC7801677
